Paper: PMC11039329
Gene lists read by software from the paper's tables and supplementary files (Rummagene). Names were converted to human gene symbols, whatever the organism studied; row order is not kept.

Column: mmc1.pdf-4-Genes
Genes (8): ENO2, VEGFA, ADM, GPR35, ENO3, SERPINE1, ITGA2B, NOS2
